Source: Rummagene, which extracts columns of genes from supplementary tables. Genes are given as human symbols even where the study used another organism, and not in the table's order.

Genes (38): NFE2L2, HSD17B4, VDR, AKR1B1, NR1I3, HPGD, HTT, ALDH1A1, GAA, HSD17B3, LMNA, RXRA, TDP1, KPNB1, KAT2A, PMP22, MAPK1, H2AX, CASP1, NR3C1, TP53, KLK7, ATF6, ACHE, CYP1A2, PPARD, GALC, SNUPN, HIF1A, ABCG2, HSD17B10, HSPB1, AR, GLI3, CASP7, NR1H4, CASP3, SMAD2
Column: ijms-24-02129.nxml--Protein
Caption: are highlighted and were accessed in PubChem BioAssay using the AID numbers shown in **Table 2**  4MU active concentration and effect on target protein functionEnzymesPotencyATF6IC50H2AXKiGLI3KPNB1TFs

Genes (37): SMAD2, GBA1, HSD17B3, MAPK1, PPARG, CYP1A2, ESRRA, KAT2A, TXNRD1, ESR1, NR3C1, ACHE, GLA, ESR2, HSD17B10, VDR, CASP1, TDP1, GAA, PGR, PPARD, SMAD3, CA9, RXRA, NR1I3, NFE2L2, CASP7, HIF1A, TP53, SNUPN, GALC, CA12, KLK7, ALDH1A1, NR1H4, HSD17B4, HPGD
Column: ijms-24-02129.nxml--Effect

Genes (5): H2AX, GLI3, PSME3, KPNB1, ATF6
Column: ijms-24-02129.nxml--Protein_Type

Paper: PMC9917189
